Paper: PMC6304397
Gene lists read by software from the paper's tables and supplementary files (Rummagene). Names were converted to human gene symbols, whatever the organism studied; row order is not kept.

Column: Data_Sheet_2.xlsx-Phospho_STY_Sites-Gene_names
Caption: SILAC triplex shotgun approach in combination with SCX and phosphopeptide enrichment by IMAC and TiO**2**  Identified phosphopeptides  Click here for additional data file
Genes (1838): NIBAN2, HDAC2, DHX16, HDGFL2, EEF2, PIK3C2A, GTPBP1, RNF20, UBR4, CBY1, BBLN, FARP1, TBC1D4, KCTD10, AHCTF1, CAMSAP2, EIF3H, SPTBN1, BRWD1, CNKSR1, TASOR2, PDS5A, NEDD1, IWS1, YAF2, SACK1G, BICC1, SMG9, BCOR, TLN1, ERBB3, R3HDM2, DDX39A, TLE4, PTDSS2, DDX21, VCPIP1, NOL3, NOTCH2, SRRM1, SNX9, GIT1, TRA2B, ATRX, CTU2, UVRAG, TRIM16, MTA1, PRKAR1A, DPM1, SETD2, WDHD1, FAM193A, BRD2, SYMPK, SART3, CBX5, AMOTL1, UBXN1, U2SURP, ZC3H13, CWC22, ZNF276, GATAD2B, KATNIP, RPS3A, VPS50, DOCK7, FTSJ3, PTDSS1, RPS27, MVB12A, GOLGA2, ATR, NEDD4L, SLX9, KRT8, CIT, SYNC, SYNPO, KIF13A, TASOR, DNAAF2, TP53BP2, CDK12, FMNL1, NCOA2, CCDC9, REEP4, STX18, RELB, GLCCI1, DBF4, TXNRD3, SUMO1, H1-4, OTUD7B, PPP4R2, CFL2, ARRB1, RAI1, ARHGAP11A, RANBP3, TAOK1, ARHGAP39, PAN2, TPD52L2, VWA5B1, SHE, KDM2B, SPEN, RIF1, NDEL1, EBAG9, PEBP1, PTK2, OSBPL10, STK24, SEC61B, MLF2, KLC3, LRWD1, BABAM1, ZNF784, DNPEP, PKP2, PHLDB1, CHD3, NOL7, SEMA4B, COL18A1, CENPN, AGPS, FNDC3B, SPIN1, HELLS, EXOC1, PTBP1, PATJ, NOPCHAP1, SHTN1, CARMIL1, RBM39, RPS6KA4, TTC33, KAT7, ATG16L1, URGCP, STK26, YBX3, HNRNPA1, KRT17, RBM10, SRGAP1, PI4KB, GTF3C1, TPI1, MASTL, TRPV2, TOE1, NAP1L1, RB1, AFAP1L1, OBI1, PHC3, RECQL5, UBR5, PKN2, PKP3, ZNF367, GNG12, TPTE, RBM14, PSMD2, ARHGAP5, PAICS, MPRIP, ANLN, PWWP2B, CLTA, E2F7, COPS3, TOMM22, SRPK2, REPIN1, PDCL3, FASN, DNMT3A, ZNF316, KIFAP3, TAF12, FLII, COPE, BRAF, ZFHX3, LSR, DUT, CDC27, RPL23A, FGD1, AKAP11, HTATSF1, RRM1, MTMR2, DDI2, DNMT1, TPR, ORC2, CAVIN3, SMC4, MVP, RRBP1, BEGAIN, CAV1, SMTN, WNK1, GTF2I, TXLNA, ADAMTS13, PAK1IP1, TRIM25, OSBPL8, NKAP, PRR12, KIAA1143, BCL2L12, PPFIBP1, NUP93, DENR, TP53RK, ARHGEF18, EPPK1, SIPA1L1, MTUS1, CHD1, KIF4A, SETX, ICE2, NRDC, UFD1, NBN, FAF1, KIF11, COBL, DDA1, EXOC4, SYNM, NPM1, KIAA1671, GGCX, ZFAND5, HDAC7, GNL3L, APBB1IP, CHD8, DEPDC7, EML2, TANC1, CUL4B, ALG3, NUMBL, KHDRBS1, ANKZF1, RBM15, BAZ1A, SERBP1, MAPK1IP1L, TBC1D14, YY1, LYSMD2, HNRNPDL, DYNC1LI1, MAP2K2, WWP2, PLCL2, SLC4A7, ZNF593, STAR, MAX, MTMR3, MAP7D3, FAM13A, NOL8, MEPCE, EHBP1L1, DGCR8, DFFA, CDKN1C, SP4, COBLL1, H1-10, RABGAP1, COA6, LAS1L, PHLDA2, CDC42EP3, NGDN, NEB, CSRNP3, RUNX1, ENAH, KLC1, PPP1R12A, STIM2, EPHA2, NHERF1, RAB3IP, CUEDC2, SURF6, SEC16A, C9orf40, GTF3C3, VCL, GTF2F1, H3-4, INTS10, FOXL2, PGRMC2, LMNA, HNRNPK, ANAPC2, SRSF1, CPSF7, BCL2L13, XAGE5, SLK, EEF1D, OPTN, ECE2, FOXP4, MELK, MED24, SYNRG, GDI2, MYO9B, EIF4G1, IFT54, CRYBG3, CWC25, CDCA7L, XRCC6, WRNIP1, NOP58, BRD4, PPP1R35, TTC28, PCBP1, RERE, SH2D4A, BBX, SMARCC2, UBE4B, CRIP2, ZFP36, OSBPL11, RAD51AP1, TP53BP1, MIA3, SNW1, SRCAP, LARP7, OCIAD1, METAP2, SMARCAD1, RREB1, TNC, UTP11, DDX55, EVL, RMDN3, NAF1, RTN3, NCAPG, CBX3, GAL, TIMELESS, NSMCE3, ARHGEF16, CASP7, LMNB1, ANKIB1, PIMREG, TPPP, ARHGAP17, PHF20, NELFE, TONSL, RPGRIP1L, NRXN1, BECN1, RPRD1B, NSFL1C, L3MBTL2, PARP2, HSF1, SUB1, HNRNPL, FLNB, SCAP, OBSL1, LSM11, F2RL1, BAG3, RIC1, SLC4A1AP, USP15, AEBP2, USP10, AHNAK2, MAGED2, MED26, CHAMP1, DDX51, FNBP4, DDX20, CASK, TMSB4X, RBBP6, UBAP2L, KRT7, CTNND1, ZNF800, IRF2BP1, THRAP3, TRIO, ZYX, ITPR1, MIS18BP1, PEA15, TK1, TRAF2, AKT1S1, ADRM1, MYO18A, USP34, MRTFB, TFE3, PHRF1, PODXL, SLTM, ANKHD1, SP1, JUNB, PRAG1, ARPP19, NIBAN1, TFDP1, C9orf78, SCAMP3, BYSL, ICE1, QSER1, NECAP2, SRFBP1, ARHGAP21, SSH1, ACD, SVIL, KANK2, PPP1R11, BAIAP2L1, CDCA8, METTL21A, ZNF638, CHD4, IGF2BP1, CCDC43, UNG, MYH10, TBC1D23, ZMYM2, POLR3E, NOP56, TMEM214, SUDS3, TBATA, CC2D1A, RALGAPA1, UCKL1, F11R, CCPG1, STRN3, RAB3GAP1, WDR20, RCOR1, PDE3A, MYCBP2, UNK, DNAJC2, PKN1, SFSWAP, MEF2D, SSB, TMEM51, SPECC1, ING5, HBS1L, TCF20, WDR70, PDS5B, SKIC2, YTHDF2, PYGO2, ARAF, RANBP2, GPKOW, CCDC6, SCAF11, MIOS, ATF7IP, RBM33, MACF1, OTUD5, CDC20, PDLIM5, AKIRIN2, ZNF281, ALDOA, ATF2, ACLY, PI4K2A, VPS13D, TLR10, TOPBP1, SH3GL1, YRDC, FAM227B, MPDZ, ATP6V1H, DCAF1, CLINT1, TBC1D15, SDAD1, HECTD3, DMD, ITPR3, PUM2, LIN54, CDC42BPB, MET, KDM1B, DAB2, UTP20, SCAF4, RAB11FIP5, S100A11, FAM234B, KIF22, ATXN2, BICD2, LYN, UIMC1, PCM1, FANCI, PEX19, CAD, MAPK6, SORBS3, HMGCS1, TJAP1, SLC1A5, HEATR5B, CENPI, PPM1H, NFIB, AJUBA, RPL14, MSL3, PFKP, WDR77, ITPRID2, ABL2, PABIR1, PSIP1, TLK1, SAMD4A, AFF4, GYS1, STAT3, WDR26, ARID4B, RRP15, SORT1, TOB1, NUP153, SGTB, ESS2, SURF2, NOC2L, PROSER2, ZNF395, SUV39H1, GINS2, MEF2A, KRI1, MRGBP, SRGAP3, NOSIP, RNF214, SRSF2, CHMP3, TRAF3IP2, EP300, CTNNAL1, KRT18, NFIL3, DYNC1I2, PLEKHG3, GIGYF1, RIC8A, CTNNA1, PELP1, SKP1, ABLIM1, URI1, GPN1, MAPRE2, FAM76B, C17orf75, GTPBP4, SIAH2, ZC3HAV1, NCAPH2, SMG5, NUCLEOLIN, NUP35, IRAK2, DOT1L, PRDM4, ULK1, SRSF11, PGRMC1, OGFR, SH3PXD2B, USP1, CDC25B, TFAP4, ACAP2, NUMA1, EIF4B, TBC1D9B, EFHD2, EHMT2, RNASEH1, TSLIG2, SPAG9, CCM2, ZNF579, SGPP1, ESF1, KLF3, ACACA, RAB8A, RAP1GAP, HSPA4, SSH3, DTD1, KCTD3, MTM1, PHACTR4, WDR59, HOMEZ, PEX1, TCEA1, HIPK1, CASC3, C8orf33, DDX54, NUCKS1, CAPZA1, MTFR1, NCOR2, C1orf226, DSN1, TPMT, ASMTL, PAK4, ASPH, SACS, KCTD12, SNAPIN, SRP72, RBM26, MTRR, PPP1R3D, DDX46, PDLIM2, RAPH1, JPH1, CENPC, MRPS22, NCBP3, GORASP2, PAWR, TPD52, CTR9, MAST2, ADSL, ANKLE2, CAAP1, TERF2IP, COPB2, GTF2IRD1, DLG5, RAB12, ZNF592, RAD23B, DKC1, KATNBL1, NFX1, CNOT12, EIF2B1, BASP1, ZMYM4, CARHSP1, SF3B1, THOC2, AGFG1, VIRMA, KLF10, RABGEF1, RALY, STRIP1, GAB2, EAF1, XRN2, UTP14A, TOPORS, ARHGAP1, REST, STK10, SF3B2, FNBP1, CHTF18, RBM25, PPP4R3A, KIF14, TPCN1, NR2C2, BRD1, ADAR, HMGXB4, SYNE1, CAMK1, DBNL, MAP4, NHSL3, CANX, ATAT1, ARGLU1, C1orf35, ILRUN, RBM6, REPS1, ICAM1, ATAD5, CLEC1B, VPS51, PAXX, TMX1, IL1RAP, SPIRE1, ESPL1, BRD3, DCP1A, MSH6, SLCO4A1, PTMA, MUC22, DEK, MIGA2, MPZL1, ZBTB21, DCTPP1, FOXC2, CAP2, RPL29, WDR3, IKBKB, MYH9, EPS8L2, CHAF1A, HJURP, PHLDB2, ZZZ3, CLASP1, RBM4, ZNF644, RRP1B, RRN3, KANSL1, ABCF1, N4BP1, EIF4A3, EIF6, ATP2B1, PSME1, UCHL3, PRKAR1B, HECTD4, TOM1, IRS2, TLE3, PKP4, MIIP, RIOK2, SHROOM3, SHCBP1, ELL2, RNPEP, REXO4, WDR75, PRRC2C, CNKSR3, PWWP2A, TMPO, RUSC2, RPTOR, CHTOP, HABP4, TRAPPC14, ANAPC1, HDGF, LARP1B, FAM117B, POU2F1, USP39, CLNS1A, CALD1, PURB, NDRG2, CDK16, MCPH1, EEIG1, SH2B1, ATG9A, MYLK, ZBTB44, RPS3, TMEM245, SLC3A2, GAPVD1, TRAIP, PDLIM1, PFKFB3, HELZ2, PALLD, SMARCC1, FHOD1, RALBP1, TLN2, DIDO1, IVD, TOM1L1, CDC42EP4, EYA4, EDC4, CSNK1A1, ZEB1, KPNA5, BARD1, NHERF2, PPP1R13L, RAB11FIP1, NADK, ADAM17, PRRC2B, NFIC, PBDC1, INCENP, RBMX, APTX, CHM, HDAC1, VDAC1, ZCCHC8, MGA, CEP170, SOS1, BCAR3, ARHGAP45, UBA1, NFKB2, RAVER1, CSNK1D, NUP88, RBM34, INTS12, HAUS6, NCBP1, NCAPH, CDKN1B, MTCL2, XPO4, PRC1, TFPT, FAT1, TRIM47, SKP2, USP36, KDM2A, CAST, CLASP2, TTLL12, NCAPD3, MAP4K5, LIN37, SMNDC1, SIPA1, TBXA2R, CDKN1A, SCAF8, SLC20A2, LIG3, TRIM29, SLC16A3, VDAC2, BRD8, BIN1, CEP85, PAGR1, NCOR1, HELB, ABL1, RPS6, MAP7, EDC3, TRAM1, NAB2, JADE3, LARP1, KMT2D, CHEK1, POP1, FIP1L1, CENPF, HP1BP3, GAPDH, SAMD1, PTPN23, MAP7D1, CCNL2, ZNF609, LARP4B, PWP1, SF3A1, EIF3B, CEP170B, COIL, RAPGEF2, APPL1, TBC1D2B, THOC1, CCNY, FTH1, DMXL1, MYOF, SHROOM1, PLEKHA6, NCOA3, SPINDOC, EIF2S2, FNTA, STK11IP, MYO9A, PML, HAPSTR1, FGD6, KIF13B, RSBN1L, CDC6, YEATS2, ZZEF1, ZMYND8, H1-5, PAGE1, TAF6, KIF21A, NTHL1, RAB11FIP2, ESCO2, MTMR12, GMIP, PRPF40A, SLC39A6, PCIF1, NKTR, TTN, MAPT, ISCU, YTHDC2, TAB3, MAP3K20, CCDC86, KRR1, AHNAK, SIN3A, ABCC4, FOSL2, FTSJ1, CDK7, LIG1, PSMA5, NIPBL, PRRC2A, PRCC, GAS2L1, ZSCAN32, AFAP1, CCDC88A, MYO5A, PRR11, DMAP1, RTF1, CD2BP2, TRIP10, TANC2, PRR5, MAPRE3, PCF11, NUFIP2, ALKBH5, SMARCD2, LSM14A, XPR1, SNIP1, EML4, RANBP10, USP5, ZNF148, EXO1, NASP, GDA, LRRFIP2, RRM2, UBAP2, TFDP2, PRPF31, PSMC3, BRAP, ANKRD54, ATRIP, MACO1, YBX1, SF1, MKI67, CASP8AP2, MOCOS, MAN2C1, SLC46A1, HMBS, ZC3H4, EPS15, SLC23A2, AHSG, HDLBP, DNM1L, ELK1, SHARPIN, MTCL1, HNRNPH1, HIVEP2, TOP2A, GATA6, TRIM8, FYTTD1, CDK17, HMOX1, CFL1, FLYWCH2, RPL12, KIFC1, CEP55, KMT2B, VASP, TRPM7, JADE1, RBM15B, PUM1, SEC31A, PARN, NEK9, C12orf43, SDE2, WDR43, SCML2, FLNA, DNAJA1, OSTM1, USP8, MACIR, NAV1, LARP4, SEC14L1, RCC1, PCNP, MACROH2A1, CCDC120, TSC22D3, IQSEC1, PIKFYVE, LRRC47, EPB41L1, ARHGEF7, YTHDC1, DLGAP5, SIPA1L3, PHF14, MAF1, TCF12, RETREG3, CAP1, MFSD6, KCNAB2, EIF3G, DSTN, NAP1L4, IFNK, SMARCA4, NUP155, CCDC14, PALM2AKAP2, JMJD1C, SOWAHC, CIAPIN1, CHCHD3, IRF2BP2, CTTNBP2NL, CLTCL1, U2AF2, AKAP17A, PCYT1A, RRP8, LRCH4, RYBP, INTS1, ACSS2, CDK13, SCNM1, NFRKB, NEMF, ACIN1, SACK1H, HMGA1, COPA, PGK1, DST, AKAP10, HMGN1, SNAPC4, EIF5B, HSP90AA1, RIOK1, AKAP1, LASP1, CDR2, APC, EXOSC9, STK32C, JPT1, PIAS1, BAZ2A, GATAD2A, PPFIA1, EPRS1, FKBP4, SLC35B2, ADA2, EIF5, USP9X, ZDHHC5, KATNA1, CDC25C, DDX47, DTL, SCRIB, METTL13, RABEP1, PIK3R2, UTP18, MAP1S, SLC1A4, TEX2, ABI1, WDR47, PNN, ZKSCAN1, PLCD3, RAF1, TMPRSS11A, PYM1, FLNC, EIF3A, ABI2, MAP1B, EIF2A, SYNJ1, ADD1, NSD2, STK17A, TFIP11, PGM3, SLC35F6, PDHA1, EIF3J, MAP3K2, NLGN1, MISP, ILF3, KNL1, DDX10, ARHGAP29, AIFM1, MADD, MED1, CAVIN1, DEUP1, CFAP43, MFSD1, SAMD4B, WDR4, OXR1, ZC3H11A, HDAC4, PCNX3, PFKFB2, SRF, TMOD3, PAPOLA, EPN2, HMGN3, ESYT2, TRAFD1, PNISR, HOXC10, KIAA1191, POLR2A, GPHN, DTX3L, PCBP2, STRIP2, RNF169, NUP107, ERCC6L, TCF3, RPS8, RTN4, COG4, GPATCH8, TSC22D4, AARS1, EPB41, POLDIP2, RBM7, CSPP1, NAA15, AKAP13, LRRFIP1, RAD18, MDC1, ATXN2L, UBN2, PARD3, VPS26A, PPID, BET1L, GTF3C4, MATR3, NRBP1, TPD52L1, SNRNP70, DSTYK, WAPL, CLSPN, NAV2, DYRK4, ABCC5, HERC1, TCOF1, SUPT6H, DTX2, ZNRF2, PTP4A1, MIDEAS, BCL9L, ITFG2, TGOLN2, KMT2A, RACGAP1, G3BP1, CDCA2, PDCD4, CBFB, SOX15, BNIP2, USP20, GRB10, SFPQ, LIMCH1, ECT2, CDC42EP1, MTSS2, OSBPL3, FUBP1, PPL, SIRT2, PATL1, ZNF318, DAP, SLC4A2, DHX29, ITPRIPL2, PBK, KLC4, HEATR6, RBMX2, ASPM, SET, SAFB, MCRS1, SMC3, AOX1, CLIP1, TJP2, CTDSPL2, PPIG, FAM120A, KIF2C, CCDC82, MBD3, TEX10, RIN1, ZC3H14, PHF10, HNRNPC, CDK14, CHMP4C, GIGYF2, GSK3B, ADAM9, GMPS, BRIP1, KIF23, RRP12, PPP4R3B, GFPT1, YAP1, PRP4K, FANCE, CLN6, USP16, NOLC1, SLU7, SRSF6, KRT80, TAF9, PLEKHG2, HBP1, CDC23, UPF1, BAP1, ZC3H18, LUC7L3, PHACTR2, KDM5C, TRIM56, ANTXR1, RNF113A, TGS1, ARHGEF17, SLC30A1, STIM1, EPB41L2, MTX3, IGSF3, MTMR1, CDV3, ZNF106, TACC2, CAMSAP3, PKDREJ, KPNA3, ARL6IP4, SKA3, MCM2, RAPGEF6, CCP110, STUB1, SMAD2, LEO1, PHF6, NYAP2, DBN1, CD2AP, MORF4L2, SCAF1, CD276, TERF2, PPP1R18, BUD13, NOP14, PHC2, MIEF1, HPS5, RSF1, PYCR2, PEAK1, SON, PARVA, NME1, NUP188, TBC1D2, TBC1D10B, LYSMD1, MYPN, HCFC1, FN1, DPYSL2, FKBP15, AP3B1, NELFB, ZBTB7A, MCM6, PADI1, GTF3C2, KIDINS220, SLMAP, TMEM230, ZC3H8, PLEKHA7, GPALPP1, TOR1AIP1, SCFD1, VIM, MAPK7, MBD2, SIRT1, CCDC137, SNCG, FAM53C, ARHGAP32, PXN, ANKS1A, POLA1, TRRAP, HSPH1, DENND5B, MINK1, ARHGAP35, MARK3, MYBBP1A, EML3, ABLIM2, NSD1, MCMBP, PHF12, BCLAF1, TRIM2, SPAG7, DPF2, BLZF1, CSDE1, SH3PXD2A, SGTA, POLA2, ZRANB2, ABCC10, RB1CC1, SLC35H1, TRIP12, MID1, DENND4C, WTAP, HNRNPD, GTSE1, AAK1, RPLP2, LDLRAP1, MAP4K4, OSBP, CMC4, ANAPC4, MAP3K1, EVPL, TNS1, ITSN1, ZMYM3, SMCR8, EZH2, OTUD4, MUS81, PLEC, ZFC3H1, KLC2, RBPJ, ABCC2, HIRIP3, PHIP, TTK, MARCKSL1, NDC1, RELCH, DSP, TRIM28, PAK1, ARHGEF4, PPP1R10, INF2, KLF16, LAMTOR1, CREBBP, UBE2O, PHF8, AZI2, RBM8A, EIF2B4, METTL3, TFEB, MYC, PIK3C2B, ARID1A, C1orf52, SCYL2, FCHO2, ATF7, MICALL1, SH3RF1, CHAF1B, ARHGEF12, EIF4EBP1, SLC38A1, KDM1A, GOLGB1, SRSF4, SRRM2, DOCK4, WIPI2, PGM1, PRPF6, SSX2IP, NOP2, EIF4G2, NMD3, SPAG1, ELF1, NAA10, RASAL2, MSL1, SLAIN2, KPNA2, FOXA1, SUPT5H, ZNHIT2, ARFGEF2, SACK1B, KTN1, G3BP2, SLC12A4, ITSN2, RPRD2, CCND3, SAFB2, ANKRD28, CENPM, ZNF804B, TJP1, NIFK, TRMT13, TACC3, DENND4A, MTOR, EGFR, PAK2, CNOT2, CCNK, FBRSL1, ADNP, NUP98, IGF2R, TWF1, E2F8, AMOTL2, WWC1, HEXIM2, KIF20A, CEP131, DYNC1LI2, HTT, SNTB2, PANK2, AHSA1, MARCKS, SZRD1, DSG2, APEH, NEXN, API5, FOSL1, SMARCA2, C2CD5, PDE4D, PRKAR2A, SUZ12, ACTR8, EIF4ENIF1, PSMA4, NDRG3, NCAPD2, EPS15L1, ARID5B, KPNA6, CIC, CDCA3, CXCR4, MARF1, NELFA, SUPV3L1, SH3BP5L, PSME3, BCL9, ZNF687, STAT1, ACBD5, RSRC2, ERC1, PHF3, MLLT3, WHRN, KHSRP, SPAST, SLC7A11, DNAJC5, POLD3, CHMP2B, MARK2, WRAP53, RSL1D1, FAM169A, CDCA5, LATS1, NUDC, SNRNP200, NCOA7, SP2, XPO6, MAP3K21, RGS8, NAGK, LUZP1, R3HDM1, HNRNPU, PBXIP1, NCOA5, VAPB, MORC2, TSSC4, TXLNG, ENSA, NACA, NF1, FSCN1, SQSTM1, PCDH7, NMT1, SLC16A1, TPX2, CDS2, RNPEPL1, DDX24, ATAD2, FAM220A, PLS3, PSMA3, BUB1B, BAIAP2, UPF3B, IVNS1ABP, TMF1, DCAF15, NSUN2, RPS6KA3, WIZ, MTDH, FRYL, SLC7A5, ANKRD17, UNC45A, SMARCA1, DNAJC3, ETV3, MFF, LMNB2, GOLGA4, FOXK2, CDYL, VGLL4, NUP214, PPHLN1, CREB1, CXADR, SH3KBP1, STAU2, NDRG1, CLASRP, ARNT, DNTTIP2, TUFT1, RAI14, RICTOR, CHLSN, PGM2, PDAP1, CAMK2G, CIZ1, WDR44, ZNF326, CNOT4, DPP9, BRAT1, POLR1G, FOXK1, RPL24, DOCK5, CLIP2, PA2G4, NONO, IARS1, TNS3, USP6NL, MAPK14, SP100, RPRD1A, RALGPS2, PRMT2IP, SNRK, PPIP5K2, FNBP1L, HRH1, ORC6, FAM91A1, PALMD, GPS1, KANK1, LEMD3, PACSIN3, BOD1L1, DDX3X, NUP50, PDXDC1, PTPN2, BACH1, IFI16, NCKIPSD, NALCN, BRCA1, MSN, CTPS1, ZIM2, PSMD1, PKM, NCKAP5L, CSRP1, DNAH8, GBF1, JUP, HMGA2, EXOC7, CLCC1, ZFHX4, SLIRP, PBRM1, LMO7, TAF3, MBNL1, SOX13, PSMF1, ZNF280D, NEFH, LIN9, FTHL17, XRN1, MIER2, WRN, RPP30, STMN1, POGZ, IRS1, TOMM34, PARG, HUWE1, PALM, TMX2, CCDC25, CDC42BPA, VPS4B, ARHGEF2, CCNL1, CBX4, NHSL1, ARHGEF11, RFX5, ZC3HC1, PPA2, TRIT1, PRPF38B, RCOR3, JUN, PRR5L, RRAS2, LIMA1, WDR62, EP400, ADCY8, WAC, SAC3D1, UBXN7, DNAJC6, EPHB4, NCK1, TBC1D25, ERCC6, CTTN, CHD9, CAMSAP1, FLVCR1, XRCC1, IRF2BPL, ATP13A3, BAZ1B, USP24, ATN1, NOL12, BCL7C, GSE1, RANGAP1, CHRNA4, HSPB1, CXorf38

Column: fmicb-09-03083.nxml--Gene_name
Caption: the corresponding proteins and genes are presented in Table 1 for TcdB and Table **2**  Top 10 up- and down-regulated phosphosites after 8 h treatment with TcdBNXNSRSF2PPP1R12AAHNAKPALLDPRPF6YBX3MISPSOS1EGFRMARCKSRPS6SRRM2FKBP15CNKSR1SYMPKAAK1
Genes (16): RPS6, PPP1R12A, EGFR, FKBP15, CNKSR1, YBX3, PALLD, SRSF2, AHNAK, MISP, AAK1, PRPF6, SRRM2, SOS1, SYMPK, MARCKS
